Source: Rummagene, which extracts columns of genes from supplementary tables. Genes are given as human symbols even where the study used another organism, and not in the table's order.

Genes (153): GTF2H1, PRKN, GTF2E1, PKN1, CHD1L, HLA-DQA1, PTGS2, MLH1, CSNK2A3, NUCB1, ERCC5, COL12A1, NQO1, EML4, KLHL31, ERCC3, EPHA5, TP53, XRCC4, PPP2R5E, CYP2A6, RET, DROSHA, SLC34A2, MATK, PKD1L3, CLPTM1L, LRIG3, ADAR, TBXT, STK11, GPX1, EPX, CA10, ITGA11, ERCC4, GHRH, CER1, NELL1, GPAM, ZNF600, ATF1, GHR, MYCL, ATM, AKR1C3, PYCR3, SLC1A1, CHRNA5, KDR, MAD1L1, AKT1, ITGA7, FEN1, MAD2L1, MEOX2, TNFSF8, PIK3CA, COL4A4, DMD, PPAT, PLCD1, SLC37A2, CDH12, TTN, MCL1, MSH4, CHRNA3, TREX2, SLC67A1, PTPN13, MAP3K8, SERPINI2, SULT1E1, GUCY2D, APEX1, CD74, KMT2E, PFAS, NRIP1, DHX16, GPR68, CDKN2A, CYP1A1, ZNF624, RNF217, IL17RA, SOX2, OGG1, ROS1, ERCC6, DLEC1, MS4A6A, GH1, XRCC1, CASP3, CASP8, WDCP, PPM1H, ARHGEF11, TERT, AKAP10, SLC25A21, FGFR2, CAMKK1, YAP1, EZR, SMARCA4, MAFG, FASN, ERCC1, ALK, NFE2L2, SOD2, FRMPD4, WWOX, KCNN3, SDC4, POP1, SPRED1, HSPA8, DUSP23, CCNA2, ACCS, SMARCA2, CCDC6, TSPAN33, SPACA1, EGFR, FGFRL1, TFG, SFTPD, CNTN5, MINDY3, CHRNA4, NKX2-1, XPC, TPM3, AMN1, CHEK2, RASSF1, KRAS, ANO7, TNC, CASP5, TNFRSF10A, IGF1, MGMT, GRIK1, VGLL4, PCLO, AXIN2, PTPRT
Column: pone.0067552.s001.txt--A
Caption: number of the genes reached 181 unique genes in total, as listed in the **Table S1**  A list from 181 genes obtained from gene mutation and GWAS data. (TXT)  Click here for additional data file

Genes (1553): SLC25A20, STAB1, DOC2A, NAA35, RSRC1, HYAL1, FYCO1, CALB1, HTR3C, GATA5, PDZD2, SARAF, DCP1A, NBN, ANGPT4, TRIM72, CCDC6, TRPM6, CDC25B, ZNF496, HSD3B7, ANO10, SLC52A2, EGFR, IFNE, CACNA1D, NTAQ1, TRA2A, SLC25A11, GALNT1, SI, ZNF704, FBXO41, WDCP, PSMA7, NRG1, USP18, PSMD2, MAFK, DLEC1, MAD2L1, ATP6V1G3, TRMT9B, SORBS3, ZNF267, TMEM74, GRM2, DPY19L1, OPLAH, RNF168, PTGS2, COL20A1, PRKG2, DOK2, TMEM174, TAF4, ZFAND5, OPA1, WDR82, ARL4A, CARTPT, DHX30, PIGZ, MCF2L2, ZP4, NPBWR1, HIGD1B, EPHA5, GRM3, SLC43A2, AP5Z1, KIF5B, IP6K2, INTS1, TMEM70, CENPB, IQCE, RET, P2RY12, ADCY1, BRINP3, ACTRT3, ELP6, HIC1, ITGAM, MRPS28, ADCK5, NT5DC2, ALDOB, IGFBP5, CDCP1, AGTR1, ZNF843, TTC14, LINGO2, SNX31, PPIL2, SLC34A2, LSG1, BMAL2, ACAP2, CNOT7, MACC1, FBXL19, SP8, DUSP22, PRKAR2A, GHR, UTS2B, ZFTRAF1, LRMDA, EPX, GPIHBP1, ATXN7, CHMP4C, TRIB1, GNRH2, VPS13B, TMEM74B, SLC9A9, TBC1D31, KIF18B, WWOX, ZNF646, ATM, SGCZ, MRPL47, CENPH, SLC37A2, PGM5, GOLPH3, NUCB2, DCAF1, YTHDC1, NRBP2, RAP1GAP2, KLHL24, ITGAL, NCBP2, GPR20, GLB1, NIPBL, GSDMC, GPT, IKZF1, PRPF8, EIF5A2, HOXA4, MELTF, SSR3, CYP2A6, CD74, TBC1D10B, NXN, ETV1, TCAIM, SEMA5A, REEP4, QNG1, APEH, ST3GAL1, TMEM254, CADPS, NMT1, MTR, GP5, TMC2, RDH10, TP63, BCAT1, MAGI1, TMEM44, ALS2CL, ACY1, AZIN1, LYNX1, HDAC9, LFNG, FYTTD1, OR2C3, SLC24A2, NPC1L1, FLNB, UBE2D4, ZFR, NAGS, BZW2, PTPN13, GFRA2, CACNA2D3, VPS16, TMEM106B, SLC7A2, ZFHX4, POLD2, PRSS36, VN1R3, NADK2, UFD1, AHCTF1, MAMDC2, DHX16, SETD2, BAP1, UGT3A1, COX19, CCNL1, MRPS27, ATP6V1B2, FREM1, AGTPBP1, NAT2, ADRM1, BTF3, IGFBP3, EFR3A, IGFBPL1, GDA, IP6K1, SLC52A3, GLOD4, TKT, SLC7A13, SERP1, SDK1, WDR6, ZHX2, FXR1, TNNI1, PRPS1L1, CEP170, AKAP10, FOXH1, MICALL2, HOXA5, TMEM65, POLM, ZNF696, ALG3, TM2D2, SCARF2, IGSF10, CHST2, HPS3, ZNF74, IL4R, DGKB, SRXN1, PIK3CA, PEX26, RSPO2, TIPARP, KLHL22, CYP1A1, P2RX6, POP1, IDO1, CLDN11, APPL1, HSPA8, MEOX2, CORO1A, CADM2, LRRFIP2, PSIP1, KRABD5, ANGPT1, SOX5, NID1, ZDHHC3, COX6C, ZNF658, PHF14, SHISA5, ZNF662, KLHL6, MAZ, FASN, GUCY2D, HNRNPU, AIFM3, SNAP29, UBA6, NNT, POLR1E, PRODH, ADAM33, SCCPDH, PFN1, ABCB1, PROK2, TEX15, LMNTD1, TFRC, PFAS, PDCD6, DBF4B, CLTCL1, EXOC6B, ANKFY1, AGR3, MUC20, EIF2B5, ALAS1, NEK7, IFT80, NBR1, CHEK2, LYZL4, MYC, RAP2B, TATDN1, KPNA4, THOC7, TYRP1, HHATL, TRAPPC9, STAP1, CRKL, PTCD2, GJC1, AADACL2, ARL17B, SRCAP, SERPINI1, ACBD4, STX4, CPQ, APOL4, MYBBP1A, ZNF250, RTP4, QPRT, MYL11, HECW1, LPP, DRC8, SMG6, TSC22D2, XXYLT1, CHN2, OR1E1, SNRK, BARD1, SLC2A2, DIDO1, SMYD5, RNF40, ABCF3, GFRA4, KLHL40, SMCO1, IAPP, PLSCR2, OR1A1, RNF170, TRPM3, MMP16, GNAT3, HLA-DQA1, PYDC1, TAFA1, ADAP1, PRSS8, GLI4, COA1, TAF1L, CREB5, NDUFS6, DMRTA1, TFG, CBX3, MICAL3, VPS53, GHSR, BHLHE41, DEFB125, DEFB126, PRADC1, TAOK2, PPP4C, ARF4, RYBP, EGFLAM, TAF2, UBE2W, MPDZ, TIGD5, SULT1E1, CYP8B1, ANXA2R, PLEKHG4B, LY6E, FXN, TCF15, RUNDC3A, ACOX2, LRRC37A2, APOD, EIF3B, DEFB132, SBSPON, CTSL, SEC22C, CNTN5, ZNF501, TBC1D20, KAT8, DUSP23, ECT2, ZFAND1, FAM107B, COXFA4, SLC24A3, GLRX2, LYRM1, ZNF768, GPR160, CNTLN, SDC4, DNASE1L3, MPP3, ERCC6, CENPC, NACAD, PLEKHM1, PRNP, SLC25A1, ARFGAP1, MAF1, BOP1, PAIP1, FGF20, PCYT1A, PRUNE2, GGPS1, VPS28, ADAM9, VSTM2A, STIMATE, GPR146, SMOX, KCNMA1, ITGA7, ARHGEF11, GPR87, PSMF1, HSF1, SEMA3G, LY6K, GUSB, HOXA10, GOLT1B, CPB1, SCHIP1, VPS8, CNTNAP3, PAG1, SUN1, PSAT1, CHDH, NBEAL2, MUC4, BHLHE23, EEF1D, PRICKLE2, DSG1, DSG4, PRSS3, SCIN, OSR2, APH1A, THSD7A, SEC62, CYCS, GOLGA7, TFB2M, CDH10, ZNF771, RPA1, ZNF706, DEFB129, NFE2L2, PLAC9, POMGNT2, ALK, STK3, MAP1LC3C, DBNL, NPM2, SEMA3D, TMEM71, FKBP1A, CSNK2A1, MROH1, RARRES1, SOX18, CCAR2, LRRC19, EIF2A, ZBTB35, VGLL3, ACAA1, HOXA9, DCLK3, SYBU, PDYN, KLHDC8B, ARHGAP27, RTN4RL1, GLYCTK, DPYSL2, GBE1, CAMK2B, SYCP2, HAS2, SERPINI2, FRMPD1, CHCHD2, ZMIZ1, CYC1, MNT, WRN, PPM1M, POLR2H, HIRA, PKN1, SFTPD, PLK2, NFATC2IP, ZNF707, ITIH3, ANKRD46, NICN1, LSM14B, YWHAZ, RIMS2, KIF15, ATP13A3, METTL16, KCNN3, MAP3K8, RHPN1, GPR171, TNRC6A, PYCR3, ZFAT, FRMPD4, ATXN7L3, LSMEM2, UTP15, PIGX, DNAH5, TRMT2A, STK17A, CHRM3, ABHD17B, SPCS1, SNX8, SCRN1, YKT6, TMPRSS11B, CNGB3, RNF125, C20orf141, FGFRL1, EPB41L2, FERD3L, ZNF251, GPAM, HPS4, PDCD10, RPP14, CD19, PFN2, PRKAA1, ABHD6, CDK13, MYO1C, ZNF629, FBXO45, CMBL, FRMD4B, SPPL2C, SETDB2, SEZ6L2, SCAP, ZNF669, ITGAX, LMBRD2, MSR1, DSG3, KLHL18, CYP26B1, NSFL1C, NISCH, CDH12, ZC3H3, HRH3, PIP4P2, SNX10, HUS1, OR3A2, GMPS, LGI3, YAP1, TOP1MT, RRM2B, NAT8, SLC67A1, PHACTR3, GRINA, MS4A6A, TERT, P4HA1, CASP8, TLE4, SEC61G, HEATR1, RASSF1, OR2W3, ADRB3, MRPS5, EML4, PXK, HESX1, RBM15B, TACC1, MTG2, PYROXD1, RYR2, PLAAT1, ZNF622, TRIP13, ANXA13, PMP2, PLIN2, CCDC50, ETV5, EIF4EBP1, PPP1R2, ZCCHC24, TMEM64, KCTD13, COL12A1, MYCL, RBPMS, WDR48, TSPAN33, RTP1, MGMT, ARHGAP39, ATP13A5, SENP2, LZTR1, MRPL13, CFHR2, C2CD5, VPS37A, ETFRF1, GXYLT2, EIF3H, ZNF600, DNMT3B, SNRPB, SIGLEC1, PPM1L, TTC39B, DNAJC5, TPRG1, HCN1, AGR2, ANXA1, ZIC1, COL7A1, SPX, BCHE, UBQLN1, EMC2, MANF, ZBTB18, SERPINF1, DNAAF5, ABCB5, CYP1B1, ZNF692, HIGD1A, SERPIND1, VKORC1, CPA3, COL28A1, COMT, HAUS6, TNC, IL17RB, MITF, NFE2L3, CCT6A, SLC14A2, HTRA4, SFMBT1, NECAB1, CEP78, CPXM1, RANBP1, MCL1, ANKH, CDCA7L, RAD23B, FNDC3B, CCT5, UGT2A3, PHKG1, LRATD2, TMEM252, AHSP, MLF1, GLCCI1, CABLES2, IMPDH2, IGF2BP2, P2RY13, NMRK1, NELL1, SCN10A, SP4, BIN3, DDX56, SMYD4, FBXO4, SLC2A4RG, RGS19, CD2BP2, RBCK1, PPP3CC, KRAS, LRP12, HOOK3, SELENOT, ECE2, OR2M4, MISO1, TTC21A, EIF1B, GSC2, IDH3B, USP13, STK11, PYCARD, ZNF688, FBXO43, UBOX5, GTF2H1, SDCBP2, ZNF343, LTF, SLC25A38, PPP2R1B, CLRN1, PLOD2, HNF4G, NKX2-1, SLCO4A1, SMC5, IRX2, ALDOA, EXOSC7, CPNE3, SMC4, OXSR1, ZNF689, LDHB, ERCC4, DDRGK1, AP2M1, ZBBX, XPO6, GPR62, FOXP1, NAT1, HOXA11, DMD, B3GNT5, RUSF1, STK35, CHD1L, PSMD6, PSKH2, BASP1, TUFM, ZNF785, MED12L, RFK, ARL15, THAP1, DROSHA, GP1BB, C1QBP, SOX2, VGLL4, FUS, SLMAP, GPAA1, IFT74, TWIST1, IGFBP1, FEN1, TRIO, CHLSN, ARMC5, CPN2, GLI3, TRAIP, GCK, SNTN, G6PC3, TNK2, TAFA4, GCNT1, TNFRSF10C, TP53, EXOC3, VEPH1, ZNF479, OR1A2, DERL1, BIRC5, INPP5K, RETREG1, PLCD3, DIPK2A, BSN, ZNF620, CCNA2, TP53BP1, RECQL4, SDF2L1, LRRC14, ECD, SLC39A14, ASB16, TGM6, EXT1, HOXA6, ACCS, SST, PGAM2, AEBP1, INTS10, SHB, SPRED1, MTMR7, CSGALNACT1, NSMCE2, RAPGEF5, PARL, UBE2QL1, PEX5L, SHARPIN, KIF26B, SIRPA, ULK4, MYL3, GNAI2, SOX12, IDNK, ABHD14B, MRM3, GOLIM4, IL17RD, MINDY3, MYO10, ISCA1, PDGFRL, ASAP1, ZMAT3, MAVS, SIRPB2, AKT1, LRIG3, HES1, DNAJB11, SUB1, HEXIM2, NAALADL2, TARS1, HERPUD2, BAALC, SMIM19, SCRIB, TBX1, ZBTB5, LPCAT1, OR1G1, PARP3, VAPB, ROPN1L, ETNK1, USP19, ITGB8, GNA12, ELMO1, TNIK, NAPRT, TRA2B, FAM20C, OPN3, SLC17A9, ZNF717, FIMP1, MYNN, P2RX1, NLGN1, PSMA2, TUSC3, KIF22, DNAAF11, CLDN1, LRRC15, MVP, EEPD1, PLEKHA2, KLF10, TRIM58, NDUFB6, KMT2E, DGCR2, MELK, SUN3, HSPB1, CNST, FASTKD4, ZNF747, SEPHS2, RUBCN, TM4SF18, NUDT18, PTK2, EBLN2, FZD6, LDB3, ZNF124, PRPF6, TMED5, DLG1, SIRPD, AADAC, C8orf48, TSSK2, CTHRC1, CYP2W1, GML, SLC39A4, SIRPG, DCAF10, CTSB, MTUS1, HOXA13, KLF9, IDO2, FAM131A, CPSF1, PCM1, ARHGEF28, ATF1, DCAF13, RASEF, PCED1A, P3H2, BDH1, MATK, ABR, TEX264, CYP7B1, PPIA, MLH1, RNF217, BMP1, DCTN6, RNF122, SBK1, P2RX5, PDHB, HOXA3, PIEZO2, MAPRE2, UPP1, RMDN1, WASHC5, YWHAE, ERBB2, GNL3, CCDC51, CASP5, SYNPR, DCAKD, MTRR, CAMK2N2, NCEH1, CASP3, HOXA2, ZNF502, ATAD2, SLC45A2, ABHD14A, FASTKD5, IL1RAP, SLITRK3, SGSM2, TMEM171, ATRN, ZBTB46, IVNS1ABP, PHC3, FAM171A2, YEATS2, FOXF2, FHIT, MFN1, TRANK1, JRK, PI4KA, SEMA3A, MAPK3, SCN11A, COL4A4, QRICH1, KCNK9, TMEM196, UBXN7, JAZF1, SPNS1, FBXL7, THEM6, STOML2, ZNF660, CDS2, SOX7, P2RY1, RRP9, EBF4, ELOC, CTNND2, P2RY14, F13A1, TNS3, CRHBP, GRHL2, ERCC5, CATSPERE, DUSP26, PEBP4, OR1D2, KLHL31, KANSL1, DECR1, NKX6-3, ZDHHC19, PANK2, BMPR1A, XPC, MPLKIP, SNAPC3, EIF4A2, CRISPLD1, TMEM184A, DDX4, PHF20L1, LY96, TMED4, PCLO, MAP6D1, OSTF1, DDC, TMEM230, ZNF623, KIF13B, NMD3, HSPA12B, ZNF572, ARVCF, FEZF2, FRMD3, ELFN1, ROBO2, ZNF639, TNFSF8, RAI14, PRKCB, SMYD3, LY6H, POLR1F, MRPS26, SUGCT, DHX8, GDPD3, ORAI3, SLC18A1, SGF29, TNFRSF10A, PDZRN3, NIPAL2, EFTUD2, ABRA, COX20, BNC2, PTPRA, ADAM18, ENTREP1, COMMD2, PLXNB1, FASTKD3, GNB4, KCNAB1, RILP, ZDHHC2, KIFC2, TBL1XR1, EZR, GHRH, SLC45A4, GDAP1, TBX6, CHMP7, TTR, LMOD3, RXFP3, EMX1, CA10, VWDE, GPER1, RNF13, SNX13, PLSCR4, LAD1, LGALS8, SLC6A18, MICU3, CLDN16, SETD1A, ZCCHC7, NRROS, PABPC1, COMMD5, PKD1L1, SPN, RPH3AL, SLC7A4, ACTL6A, FAM3D, AKT3, UNC5D, SCARF1, APBA1, ZNF366, MME, AARSD1, ADAM32, PPP4R2, ZNF48, RNF24, HLTF, PUF60, SMARCA2, SMARCA4, MON1A, PPP1R16A, RASSF2, PARP10, CRLS1, C8orf76, GRB10, OR2L2, EXOSC4, RTN4R, KLHL7, ZNF670, SOSTDC1, ZDHHC8, FAM110A, HIC2, DEFB127, LRTM1, POLR2K, ZFAND2A, TRIM59, STX1B, ALDH1A1, ZDHHC21, VPS25, RAMP3, LRRC2, H2AZ2, IMPA1, PPDPF, PRRT2, DNAJC19, GID8, POFUT3, PIWIL2, VN1R5, PHKG2, MTBP, LRRC31, ESS2, CEMIP2, GTF2E1, ENTPD4, SOD2, CLDN5, SLC33A1, SHOX2, NDUFAF3, TJP2, NQO1, TOMM5, ABCC9, AQP4, MSH4, PAFAH1B1, RPL22L1, DAP, ROS1, HNRNPK, UBE2L3, ADAR, SCRT1, DENND4C, PPM1H, FBXO10, LSM12, TMEM42, IL12A, AXIN2, KIF9, SPACA1, KCTD6, YPEL3, CMAS, SPAG1, PDLIM2, ALOX15, STK31, PLAT, ATP6V1C1, TNPO1, SH2B1, UCKL1, DUSP4, ZHX1, NRSN2, UGT2B28, PURB, ZNF34, RAD54L2, AKR1C3, MFSD1, TM4SF5, CRK, HGH1, TXNRD2, PLCH1, LHX9, GTF2H2, PPAT, TRIB3, OPRL1, PHYHIP, RFT1, CAPSL, PRKCD, STAT3, XRCC1, SNX16, ACO1, DNAH1, DOC2B, TYW2, RAB11FIP1, CDIPT, ZNF695, RRAGA, SLC20A2, PITPNA, CD300LG, SLC1A1, CHRAC1, MYT1, ZNF764, ARL14, GRIK1, EPDR1, CAMKK1, IRAG2, CDKN2A, MAPK1, SIRPB1, SEMA3E, GOLM1, CAMKV, OR3A1, GMEB2, DSG2, TWF2, CTF1, TRAPPC8, TMUB2, ATP13A4, SLC25A32, PAK2, TSNARE1, ANO7, GLP2R, AMN1, SFRP1, RNF138, ENY2, PI15, TMEM267, PIP5K1B, DOCK3, TMEM207, AMT, KCNV1, ZMAT4, TBX10, DGKG, ERCC1, RPL35A, MED30, POU5F1B, PTPRD, ZMAT5, MROH6, PSAP, ERC2, CPLANE1, STMN2, SMARCC1, FIGNL1, TRMT10B, ITIH4, ABCA13, SUCLG2, TMC1, RSPO4, MYRIP, FBXL6, DEPTOR, OR1C1, GLT8D1, AMZ1, DALRD3, MOB3B, CHRNA3, DSC3, KCNMB2, TREX2, NPY, OR3A3, HIRIP3, MAK16, GYG1, GTF2E2, CCDC126, BRCA2, KDR, SPATC1, FAM107A, HOXA1, NEK4, ITGAD, C9orf57, CDC45, CPVL, NLRP3, HOXA7, NSUN2, FGL1, ARC, PDE12, PPP2R5E, NME8, PRLR, TMEM106A, NDUFB5, TBCCD1, KGD4, PMEPA1, PHF7, TTN, EXOC2, SUCNR1, FMN2, CFAP95, GET4, LRRC34, MTSS1, OGG1, ZCCHC3, SELENOK, ADGRB1, ODF1, A4GNT, PPP2CB, MRGBP, CHRNA5, CDH26, BRAT1, CHRNA4, RMI1, LPL, XRCC4, ZIC4, GINS4, GREM2, ZBTB47, GFUS, TMEM101, CCL28, TNFRSF10B, HMCN1, SNPH, TPM3, GKAP1, HEXIM1, SLC51A, POMK, SENP5, SLURP1, KCNT2, MED10, RPL7, PTAR1, HELZ2, UTP23, DNAH12, EPM2AIP1, TRPS1, HACD4, FGF12, TONSL, ZNF672, BRIX1, EOGT, EPPK1, PTHLH, BAG6, GSDMD, ZFP41, CCN4, SLC7A14, OR2L13, CLPTM1L, IMPACT, RPL8, SLC33A2, PTPRT, ST8SIA1, PLCD1, MYO1G, TSR1, KLHL14, HYCC1, TSPAN13, SKAP2, LRCH3, TGFB1I1, STAU2, LMLN, SLC23A2, CER1, ZMIZ2, SLC25A26, SPEF2, CEP72, ZBTB41, KIF27, NCALD, CHRNA6, NKAIN4, TLE1, GPATCH8, CCT7, TLCD3B, SLC25A21, NUPR1, TLCD3A, TMPRSS11D, NRIP1, PRKN, DSC2, HS3ST4, HIBADH, ZNF713, PRKACG, ASAH1, PLD5, OXT, AVP, RAD1, SLC30A8, MAD1L1, GPAT4, SDCCAG8, DHX36, LZTS1, RANBP3L, NDRG1, RGS22, TRARG1, ADAMTS9, MTMR12, CSMD3, ITGA11, PCMTD2, ASPA, DSC1, DSCC1, BCKDK, DCTPP1, ADRA1D, GPX1, P4HTM, ERCC3, R3HCC1, MOBP, DLC1, ASPHD1, ZNF668, TMEM41A, CCM2, RHOBTB2, EVX1, TNNC1, ATP2A3, APEX1, FBXO32, SFRP4, MARVELD2, MGST1, ZNF621, NOP56, DNAJC21, GPR68, ZNF619, TCEA2, SACK1H, ZNF512B, ZNF624, ZDHHC11, LXN, ITIH1
Column: pone.0067552.s003.txt--Gene_symbol
Caption: we only used those genes, which contained probe and GO term. These 1588 genes (**Table S3**)  Final genes obtained from genome-scale analysis that used at the ARACNE input. (TXT)  Click here for additional data file

Paper: PMC3708931
